Gene lists read by software from the paper's tables and supplementary files (Rummagene). Names were converted to human gene symbols, whatever the organism studied; row order is not kept.

Genes (12): ACTC1, CSRP3, FHL1, MYBPC3, MYH7, MYL2, MYL3, PLN, TNNC1, TNNI3, TNNT2, TPM1
Column: EMS114661-supplement-Supplementary_Tables.xlsx-ST2-Supplementary_Table_2_HCM_rare_variants_identified_in_diagnostic_testing
Caption: cases and 6,628 controls of European ancestry from the Netherlands, United Kingdom and Canada (**Supplementary Table 1**)

Genes (16): ACTBL2, BAG3, CCDC136, CDKN1A, DNAJC18, FHOD3, FNDC3B, HSPB7, NSF, PKD1, PRKCA, SLC35F1, SMARCB1, SYNPO2L, VTI1A, ZNF592
Column: EMS114661-supplement-Supplementary_Tables.xlsx-ST4-Unnamed_4
Caption: cases and 6,628 controls of European ancestry from the Netherlands, United Kingdom and Canada (**Supplementary Table 1**)

Genes (7): BAG3, CLCNKA, DERL3, FHOD3, FLNC, PKD1, SYNPO2L
Column: EMS114661-supplement-Supplementary_Tables.xlsx-ST4-Unnamed_5
Caption: cases and 6,628 controls of European ancestry from the Netherlands, United Kingdom and Canada (**Supplementary Table 1**)

Genes (13): BAG3, CDKN1A, CTSB, FHOD3, FLNC, LSM3, MTSS1, NMB, PRKCA, SMARCB1, SVIL, TTN, ZBTB17
Column: EMS114661-supplement-Supplementary_Tables.xlsx-ST7-Unnamed_4
Caption: cases and 6,628 controls of European ancestry from the Netherlands, United Kingdom and Canada (**Supplementary Table 1**)

Genes (7): BAG3, CLCNKA, DERL3, FHOD3, FLNC, SVIL, TTN
Column: EMS114661-supplement-Supplementary_Tables.xlsx-ST7-Unnamed_5
Caption: cases and 6,628 controls of European ancestry from the Netherlands, United Kingdom and Canada (**Supplementary Table 1**)

Genes (24): ALPK3, ARL17A, BAG3, CASQ2, CCDC141, CDKN1A, CLCNKA, CWC27, FAF1, GATA4, GIPR, IGF1R, LUC7L2, MTSS1, MYO18B, PLEC, PRR20A, PXN, SERPINB9, SH2B3, SLC35F1, SMARCB1, TTN, YWHAE
Column: EMS114661-supplement-Supplementary_Tables.xlsx-ST8-Unnamed_4
Caption: cases and 6,628 controls of European ancestry from the Netherlands, United Kingdom and Canada (**Supplementary Table 1**)

Genes (7): BAG3, CEP85L, CLCNKA, DERL3, MYO18B, SH2B3, TTN
Column: EMS114661-supplement-Supplementary_Tables.xlsx-ST8-Unnamed_5
Caption: cases and 6,628 controls of European ancestry from the Netherlands, United Kingdom and Canada (**Supplementary Table 1**)

Genes (42): ACTBL2, ALPK3, ARL17A, BAG3, CASQ2, CCDC136, CCDC141, CDKN1A, CLCNKA, CTSB, CWC27, DNAJC18, FAF1, FHOD3, FLNC, FNDC3B, GATA4, GIPR, HSPB7, IGF1R, LSM3, LUC7L2, MTSS1, MYO18B, NMB, NSF, PKD1, PLEC, PRKCA, PRR20A, PXN, SERPINB9, SH2B3, SLC35F1, SMARCB1, SVIL, SYNPO2L, TTN, VTI1A, YWHAE, ZBTB17, ZNF592
Column: EMS114661-supplement-Supplementary_Tables.xlsx-ST15-Unnamed_5; EMS114661-supplement-Supplementary_Tables.xlsx-ST16-Unnamed_5; EMS114661-supplement-Supplementary_Tables.xlsx-ST17-Unnamed_5; EMS114661-supplement-Supplementary_Tables.xlsx-ST18-Unnamed_5
Caption: cases and 6,628 controls of European ancestry from the Netherlands, United Kingdom and Canada (**Supplementary Table 1**)

Genes (16): ALPK3, BAG3, CEP85L, CLCNKA, DERL3, FHOD3, FLNC, MYO18B, NMB, PKD1, PROB1, SH2B3, SPATA24, SVIL, SYNPO2L, TTN
Column: EMS114661-supplement-Supplementary_Tables.xlsx-ST15-Unnamed_9
Caption: cases and 6,628 controls of European ancestry from the Netherlands, United Kingdom and Canada (**Supplementary Table 1**)

Genes (32): AGAP5, ALPK3, CASQ2, CDKN1A, CLCNKA, DERL3, DNAJC18, DNAJC9, FAM149B1, FAM86B1, FHOD3, FKBP7, HSPB7, IGF1R, MMP11, MTMR9, MTSS1, MYOZ1, NEIL2, NMB, POFUT4, PRKCA, PROB1, PXN, SMARCB1, SPATA24, SVIL, SYNPO2L, TMEM116, VPREB3, WDR73, ZNF592
Column: EMS114661-supplement-Supplementary_Tables.xlsx-ST16-Unnamed_6
Caption: cases and 6,628 controls of European ancestry from the Netherlands, United Kingdom and Canada (**Supplementary Table 1**)

Genes (13): CDKN1A, FHOD3, FKBP7, FLNC, HSPB7, NHERF2, PKD1, STING1, SVIL, SYNPO2L, TPGS2, TTN, YWHAE
Column: EMS114661-supplement-Supplementary_Tables.xlsx-ST17-Unnamed_6
Caption: cases and 6,628 controls of European ancestry from the Netherlands, United Kingdom and Canada (**Supplementary Table 1**)

Genes (38): ACTBL2, ADAMTS6, ADAMTSL3, ALPK3, BCR, BNC1, C18orf21, CALU, CCDC141, CEP85L, CXXC5, CYSTM1, DCBLD1, DDI2, GAPT, GHSR, HABP2, IGF1R, INPP5K, NGF, NHLH2, NMB, PAFAH1B1, PAIP2, PLK2, PLN, SEC11A, SLC22A15, SLC35F1, SPEN, SYNM, TMEM212, TRAFD1, TTN, UBE2D2, VANGL1, WDR73, ZBTB17
Column: EMS114661-supplement-Supplementary_Tables.xlsx-ST18-Unnamed_9; EMS114661-supplement-Supplementary_Tables.xlsx-ST18-Unnamed_10
Caption: cases and 6,628 controls of European ancestry from the Netherlands, United Kingdom and Canada (**Supplementary Table 1**)

Paper: PMC7611259
